Paper: PMC5882324
Source: Rummagene, which extracts columns of genes from supplementary tables. Genes are given as human symbols even where the study used another organism, and not in the table's order.

Column: oncotarget-09-16149-s003.xlsx-tumor_CAM_vs_normal_CAM-Gene_Name
Caption: FGF10, collagens COL22A1 and COL18A1 and complement components C7 and C3d (Figure 5B and **Supplementary Table 13**)
Genes (276): IL18RAP, PDZD2, WIF1, KLHL33, CSF1R, NR5A2, PLEKHO1, ETV4, LCP2, SLA, NAALAD2, BMP6, GLIPR1, CAPS2, CD300A, CA4, CHST11, HEPACAM2, ABCC3, LY86, BCAN, GPR139, IRF5, COL21A1, DLX4, EPDR1, SPI1, C1QA, ABCC8, SLC7A11, DOCK2, LCP1, GFI1, MYO1F, ADGRG5, ATP1B4, IL2RA, NR4A3, GRIN2A, SELP, FOXI1, CACNA2D3, TENM4, RD3L, HIVEP3, PTGES, DPYSL4, INHBA, ARHGAP15, FBLN5, HIC1, SLC11A1, GDF5, PSCA, EPAS1, SCN5A, BATF3, IGSF6, PDLIM3, STAB2, TUBAL3, CYTH4, RIPOR2, TNFSF4, GRM3, GAS2L2, P3H2, BDKRB2, C7, SSTR3, IL4I1, HHIP, CYTIP, CARD9, ADGRG3, SLC13A5, SOX8, LRRTM3, SLITRK2, P2RY13, MLKL, PIK3R6, F8, SRGN, KIAA0408, ALOX5, LGALS4, SPNS3, MADCAM1, MMEL1, CSF2RB, TGFB2, BCL2A1, VAV1, TUBB3, TLR4, GALNT5, NCF4, DMRT2, SPP1, GABRG1, NDST4, NCF2, TRDN, VCAM1, RUNX2, TNR, SERPINB10, IL16, NCKAP1L, KRT75, CFTR, PTPRO, CAB39L, MYBPC3, FGF10, GRID1, NPR3, MAT1A, TFEC, MYO1A, THEMIS2, CHST1, CALHM5, BCL2L14, ZP1, SUCNR1, PTPRC, SPTBN5, SLC22A7, LECT2, FABP4, SYNGR3, TRPM2, FCGBP, SCUBE3, OLFM1, SEMA3E, ENO2, MYBPC1, RAC2, ESRRB, HAVCR1, RGS8, MME, SFRP4, NCF1, LY96, CD244, AHNAK2, RAB44, TREML2, NEXN, JPH2, SLC2A6, XPNPEP2, DLK1, AFF3, ICOS, RSPH4A, DCLK3, LIX1, PRCP, PLAU, COLQ, HDC, IL1R2, DLGAP2, TNFSF11, C6, CAPN3, EXOC3L1, ADRB3, RASL11B, FAM124A, SAMSN1, RASSF2, FMNL1, COL8A1, DOCK8, HCLS1, SLC6A2, IKZF1, GRIK4, MC5R, ADTRP, HTRA1, CD38, IQSEC3, ADAM8, IL7R, HORMAD2, CHST13, SLCO4A1, KERA, IL2RB, ALOX5AP, MFAP5, COL22A1, MMP9, ROS1, IL13RA2, SRMS, SYT13, TAGAP, PRNP, ARHGEF38, SH3BGRL2, NR0B1, PTPN7, C1QB, CX3CL1, RASSF5, TNFAIP2, NRXN1, LAPTM5, ADRA1D, MYO1G, JHY, PINLYP, ELFN1, FRMD1, GSDMA, SLC27A6, HKDC1, GJA8, PRSS57, IGSF1, PTCH2, BTNL2, ITGB2, EYA1, IL22RA2, CPED1, PENK, NTM, COXFA4L3, PTX3, CCL20, DISP3, ANG, CSF3R, NTRK2, SULT1C4, SCTR, CYSLTR2, LGI2, HCK, SIGLEC1, PIK3R5, FGF7, EVI2A, TM4SF18, C17orf58, HTRA3, COL2A1, BLK, DHRS9, CX3CR1, MC2R, PPFIA2, KCNG1, GPR132, RIMS1, DUSP6, SLC9A2, MPEG1, COL1A1, RHD, WDFY4, TMEM213, WSCD2, RAMP1, FMO3, PDCD1, HS3ST1

Column: oncotarget-09-16149-s002.xlsx-S_table7_T4_vs_T1-GeneName
Caption: liver genes including complement component C3 and many members of the cytochrome p450 family (**Supplementary Table 4**)
Genes (190): CST4, ZC3H12B, THSD7B, PRSS56, MTTP, C1orf116, CUBN, CACNA1D, SLC44A4, SPAM1, NCAM1, SLC22A7, HOXA9, ACKR3, KANK4, NFASC, KHK, KIAA0040, TLCD4, LIPC, UGT1A3, SCUBE2, ZBTB46, NR1I3, ANKRD1, CPT1A, TLL2, CACNG4, RGS4, BFSP1, LZTS1, NYNRIN, PAGE4, CRYAB, VGF, TRABD2B, VAV3, TMEM140, SIPA1L2, SLC36A2, SFXN3, VWF, PDE6A, MCF2L2, RGS6, NAT8, PDZD2, HOXC11, GPR160, CAPN12, MYH11, CHST9, CD22, GPX2, KCNH2, CD79B, DTNA, FRMD1, MATN2, PCSK9, CTSE, APBB2, ACSS1, P2RX1, NR2F2, RNF212, KLHDC7A, HMGCS2, PGLYRP2, DUSP9, SYTL2, PMEL, AKR1D1, COL13A1, KLF7, TMEM236, ZNF486, RUMY4, GCKR, CRABP2, S100A4, NNMT, PLCB4, TMCC3, PPARA, GOLGA6L7, LGI4, SLIT3, FREM1, SLC16A4, GNRH2, ASB9, TSPAN2, CLIC6, TGFBI, GOLGA8S, KCNIP2, NTNG2, PTPN21, FAM131B, MACROD2, C3, JUN, LIN28A, ABCA5, CAPN14, SOX2, CEACAM20, C4BPB, SEMA3B, PALMD, KCND3, BCAS1, NCF2, TNFSF15, ATF3, CDHR5, CPQ, KIF26B, PDK4, CA8, CHST3, CDH6, NPFFR1, ABHD15, XYLT1, SMOC1, EML6, NALF2, TRPV3, TRPM5, TF, FAM20A, CLDN2, RHEX, DOCK5, CCL15, CEACAM19, AK7, PNPLA1, DACT2, RAB38, FOSL2, SHROOM4, PARD3B, LRP2, TRIM31, RALGPS1, MT2A, SERPINA5, WNT2B, ADGRD1, MROH2A, EPSTI1, HOXC12, SOWAHB, ABCG2, TNXB, HSD17B2, MT1G, PCLAF, MT1X, MAPT, P2RY6, DNAH2, DNAH17, KRT39, AQP8, FOXH1, TNNI2, MEP1A, HOOK3, SIGLEC6, STMN3, SORBS2, CTRC, GDF7, SCNN1A, LDLRAD4, ITGA9, SLC10A1, MICB, ATP6V0A4, SATB2, TRAF1, ELN, CCDC136, SOX6, GCGR, GOLGA8R

Column: oncotarget-09-16149-s002.xlsx-S_table8_T7_vs_T4-GeneName
Caption: liver genes including complement component C3 and many members of the cytochrome p450 family (**Supplementary Table 4**)
Genes (13): FAM20A, BHLHE41, ASNS, MIXL1, ENO2, EEF1A2, ANKRD37, ROBO4, TIE1, SLC2A3, GPRC5A, BHLHE40, STC2

Column: oncotarget-09-16149-s002.xlsx-S_table9_T7_vs_T1-GeneName
Caption: liver genes including complement component C3 and many members of the cytochrome p450 family (**Supplementary Table 4**)
Genes (604): RHEX, PAGE4, S100A9, SLC25A20, RAB25, LHX1, ERICH2, SOWAHB, PTPN21, PDE9A, SPAG1, MOB3C, CDCA7L, FZD4, SERPINF1, FGD3, APOC3, CNTN4, SDC2, CD79B, NR2F2, ALPG, TTR, KCND3, NPFFR1, SUSD3, CITED1, KLK8, ITGA9, GCKR, TUBB2A, ILDR1, SEMA6C, GLRB, NAT8, ID4, PDE6A, SIGLEC16, FGF9, LGALS1, P2RY6, C3, SPOCK2, CDHR5, KIF26B, TMEM106A, RNF128, CDH9, VGF, HOXD13, KANK4, UROC1, KIAA0040, TRAF1, SLC18B1, UGT1A3, LRTM2, TNNT1, KCNH2, GNRH2, WFIKKN2, SLC44A4, MGLL, MPP1, TMEM52B, RFTN2, IQCN, SYNE1, VMAC, DUSP5, TRABD2B, TNFSF15, FOXH1, SLIT3, TLL1, BACE2, RARB, MACC1, GOLGA6L7, CD244, ACY3, NOS2, ATP1B3, STAR, TMC8, CLIC6, ITLN2, HPD, GPR157, SPTSSB, SPART, TM4SF4, LPAR6, IDH1, PDZD2, PCK1, PDGFC, GPR19, ZBTB46, SERPINA5, MEP1A, KCNK5, GIPC2, B4GALNT2, NYNRIN, SPATA31H1, CEACAM19, PGLYRP2, SLC23A1, BEX5, MGST1, DENND2A, IGSF3, PPARA, GPD1, SIPA1L2, LRP2, LIN28A, ZC3H12B, FAM114A1, IGSF1, ATP7B, TFRC, LIPC, C1orf116, HNMT, ARL15, TMEM145, MYH11, LRAT, ANPEP, TMEM140, CPQ, PLXNA2, ACSS1, RHOV, UAP1L1, ZNF486, OSR1, CEACAM20, HOXD8, PDZK1, PRDM11, NALF2, C3orf52, SPON1, PARD3B, CHST3, GPR153, PLLP, SCD, GRAMD1B, PROZ, CSGALNACT1, SLC22A17, GCSAM, PRLR, PCYT1B, SLC36A2, ALPI, APBB2, CCDC180, PALMD, EMILIN1, SLC10A1, IYD, FAM131B, CTSE, FGG, SLC2A1, CD22, VTCN1, MMP1, HOXA9, SERPINF2, FMO1, ISL1, SMLR1, GPR160, APOL6, GPX3, IGSF10, ADAMTS4, AKR1B10, SLC36A1, GCGR, JAG1, TRIM31, ATP6V0A4, ADCY10, IL10, PLCB4, TIE1, NIBAN2, PLA2G3, ZNF827, FAIM2, PLA2G2F, TNIK, EFEMP1, TNFSF4, BEND6, XYLT1, SLC16A3, SLC25A18, IL23A, SULT1E1, ABTB1, REG4, HOXC13, ERBB2, CSF3R, CD55, RAPGEF4, OLFML1, QRICH2, ROBO4, KHK, CES1, STAMBPL1, NMRK2, ZNF385C, THRB, APOA4, CAMK2D, TLL2, SLC17A4, NTN1, NTN4, TRIM45, SLC1A5, MEIS2, TEX19, FAM3B, CRABP2, SCUBE2, ACKR3, EXTL3, RDH5, NEURL1B, PCSK9, WNT5B, PRSS56, CTHRC1, MTHFD2, UPB1, RTN1, RALGPS1, APOC2, TMEM150C, SERPINA1, PDK4, HAVCR2, IGFBP4, C1QBP, COL6A3, KRT18, SLC2A2, GSTA2, GLIS3, PCDHB13, CDA, EPOP, ARHGAP26, IFITM3, MICB, GDF7, IFITM2, FST, KLB, SREBF1, CDC25B, CAMK2N1, GOLGA8S, PPP1R1A, RGS2, SUSD6, CACHD1, SPRY4, KRT39, FGF23, GNAZ, LGI4, TPPP2, PDZRN3, ITGA1, F5, NIPAL2, RDM1, CHST9, MATN2, NQO1, SOX6, EFR3B, ITLN1, TNFRSF11A, CREB3L3, SORCS1, SCN7A, TKT, AMOT, PYGM, ELOVL5, PMEL, GOLGA8R, ITGA3, HOXD1, TNS4, PLEKHF1, TSPAN18, MYBPH, DNAH12, SLC22A7, DPP10, FDFT1, SORBS1, CYP1A1, FAM111A, TTBK1, KCNIP2, RGS4, AOC3, TNNI2, BHLHE40, SAMHD1, ANKRD37, SERPINC1, THSD7B, CD52, BDH1, CCL15, AP2S1, VWF, SPATA6, CCDC136, DKK4, TRIM50, OLR1, ELN, PNPLA1, FGD4, DOCK5, KCNK10, S100A4, NFATC2, SAT1, EML6, SLC22A4, HOXB3, NCAM1, TUBB2B, MYO1F, ICAM1, LDLRAD4, RUMY4, HPX, ENKUR, ELOVL3, DDN, PPP3CA, PPP1R1B, STX1B, FOSL2, SMOC1, SLC39A8, RNF212, SLC5A9, MAP3K6, DPYSL3, EPSTI1, TGM2, SIGLEC11, TLR1, INTS13, ONECUT3, ABCC9, SLC26A2, SORBS2, PLCXD1, MIXL1, NR3C1, CTRC, AK7, ETV4, CABLES1, HEY1, TRPM6, LYPD6B, KRT8, DNAH2, PRSS51, AFP, FABP1, HABP4, FKBP6, RCOR2, LRRN4, TRPV3, MT1F, ITGAM, ENG, RBM11, SIRPA, NTNG2, BMP6, ANKRD9, IGSF23, SLC30A1, NAB1, CEP126, C1orf115, SCD5, MRAS, ITGA7, DAPK1, FGF17, RETREG1, LHFPL6, GDA, GPX2, POLR3K, GPSM3, ADAMTS6, PBX1, ALDH3A1, MTTP, HOXD10, NOD2, ARHGAP24, ZNF429, SULT2A1, SLCO4A1, CXCL17, SAP30, MGAT5, C1S, NXPH4, AQP8, UCP2, DOCK11, TMCC3, KRT80, FOXP2, CPA4, CDYL2, ADORA2B, ABHD15, PAPLN, SLC16A4, SELENOP, ABHD2, NR1I2, APOA1, RBP2, A2M, CRYAB, CST4, SCNN1A, COL5A2, ANXA4, HOXC12, NHERF4, PKIB, SOX13, RAB38, TCAF2, IER3, KIAA1755, LAT2, SHROOM4, OAT, HOXC11, CUBN, DNAJC15, CFAP91, ZSWIM5, ZC4H2, FAM20A, SRPX2, CDH6, OAF, ITGB8, GATA4, RGS6, HSD17B6, CACNA1D, SULT1C2, FREM1, TMEM232, MROH2A, KYNU, LOXL1, GAB1, HMGCS2, CCBE1, ALDH1A1, TMPRSS6, BHLHE41, NBEAL2, PRKAR1A, TF, PCDHB2, HSD17B2, F10, RHEBL1, SFXN3, BATF3, RGN, RASAL3, GLIS2, PARVB, ATP1A2, STS, DAB1, FAM20C, CAPN12, VAV3, PLEKHG6, RHCE, AHSG, SLC26A3, SLC39A2, CEL, MAB21L3, CLDN2, NFASC, ISM1, IFITM1, C4BPB, NAV1, SATB2, SKAP1, TTC34, PLB1, HKDC1, GATA2, KLF9, ADGRD1, SH3BGR, BICD1, TMEM236, IL1R2, TMC5, OAZ3, TLCD4, MACROD2, DUSP9, FEZ1, CPT1A, GPAM, KLF7, BTN2A2, LZTS1, F7, CYP4F3, CAB39L, HK1, GPC6, HOOK3, LOXL4, CA8, ZNF280A, ZDHHC11, NR1I3, DACT2, TRPM5, ACSM3, APELA, S100A1, AKR1C8, ELFN1, RNF144A, AKR1D1, FMO4, GUCY2C, MFSD6, PCK2, ABCG2, JCAD, FABP5, PAX2, MUC19, TIMD4, FRMD1, LIMS2, LTF, SERPINA7, GDPD5, MCF2L2, NCF2, ABCA5, KLHDC7A, HMGA1, CYP4X1, NNMT, DTX4, SHH, SLCO2B1, EVPL, SIX1, GLYATL1, GSTA1, ZDHHC11B, ZNF846

Column: oncotarget-09-16149-s002.xlsx-S_table10_chick_T4_vs_T1-Gene_Name
Caption: liver genes including complement component C3 and many members of the cytochrome p450 family (**Supplementary Table 4**)
Genes (122): HPX, IL20RB, VEGFD, SRD5A2, SNTA1, WSCD1, ST8SIA5, WNT11, SBSPON, SATB1, PLPP4, ZBTB16, MSC, COL2A1, HOXA1, PLIN3, ABCA4, COL17A1, CD3D, MPP1, SDR42E2, SLC26A3, TTLL9, PRSS57, PTGS1, NEU2, SLC5A9, DOK7, KRT4, LGALS1, XDH, DBN1, FSTL5, RIPPLY2, RFESD, SLC26A4, JTB, KAZALD1, MMP27, SLC25A47, PLB1, LYG2, FBLIM1, PRKAR2B, NRAP, ALDH1A2, LAMA2, GDPD2, MSLN, SYT4, TAT, ADRA1A, ADAMTS19, EMX2, DCDC2, CNMD, EXPH5, RAD9B, VWA1, AGT, CRISPLD2, PKP1, COL9A1, ADGRB3, C22orf23, BRINP1, FIBIN, DEFB1, VOPP1, VGLL2, WNT7B, TTN, CDH10, RAB40B, ABI3BP, SCNM1, CCN1, RFLNA, FMOD, ABCA12, SSTR2, HSD17B2, COL11A1, ANXA1, PIWIL1, NLRC5, LHFPL5, SLC25A48, BMP3, EDIL3, CDH8, RHCG, STEAP4, LGALS4, MYB, PSCA, TFAP2C, ADIPOQ, TNIP3, GATA5, PPDPFL, TAFA2, ANO1, GNAO1, MCOLN2, SACK1B, PCSK1, CLIC5, DUSP15, ADAMTS1, HSD3B2, IGSF10, TMPRSS9, C6orf58, BICDL1, BCO2, DTNA, HBE1, KLHL1, GABRA5, PAPLN, NT5E

Column: oncotarget-09-16149-s002.xlsx-S_table11_chick_T7_vs_T4-Gene_Name
Caption: liver genes including complement component C3 and many members of the cytochrome p450 family (**Supplementary Table 4**)
Genes (94): STIL, ARHGEF37, STX3, SACK1A, SERPINB12, LGALS2, LGALS3, ABCA12, GYS2, ALK, CDH13, BMP3, SOX6, MAL2, ENDOU, MACROH2A2, SLC14A1, SPDEF, PROX2, GPNMB, TPD52L1, EHF, TOM1L1, GDPD2, SLC6A13, SLC2A9, TSPAN8, BTC, DNMT3B, GAL3ST2, SLC46A2, GPX2, DPYS, SLITRK4, ACER1, TJP3, ELOVL4, KRT5, COL25A1, LIPH, CYP24A1, BRCA1, PAQR5, MSLN, FRK, ZP4, MLPH, COL17A1, SLC6A14, NECAB2, COL7A1, FSTL4, TOR4A, ACTA1, LDB3, POF1B, SLCO2A1, FA2H, RNF144B, FAM3B, KRT80, SLC12A1, NEFM, DUSP14, TMEM116, PPP1R14C, ADGRV1, KRT15, MAB21L4, TACSTD2, CHL1, NXPH2, ADAMTSL5, PLIN1, CERS3, CLGN, KRT9, ATP8A2, KRT6A, PPP1R14D, SYT8, HPGD, FAM3D, MYOCD, SLC35A3, GABRA5, LIN28B, KCNJ16, SPINK6, SPTSSB, CDH17, GPM6B, TGM4, ADIPOQ

Column: oncotarget-09-16149-s002.xlsx-S_table12_chick_T7_vs_T1-Gene_Name
Caption: liver genes including complement component C3 and many members of the cytochrome p450 family (**Supplementary Table 4**)
Genes (639): HUNK, GIPC2, SLITRK4, RNF144B, MELTF, UPK3A, COLEC10, CDH10, CAPN14, BCL6, FUT4, LAMC2, MUC13, SAMD12, PHACTR1, PPFIA2, ANO1, SERPINB12, FABP4, CDH8, FAP, SCUBE2, ST3GAL1, MMD2, SPINK5, WASF1, SLC26A9, SRD5A2, ARHGAP19, ADGRG3, GREM1, ASIC1, VOPP1, GZMA, ZNF366, MSLN, CNNM1, GAL3ST2, NDP, SLC52A3, MYRF, SLC35G1, PLIN1, CERKL, EHF, CLDN10, SLC2A9, SLC6A12, OAF, TMEM88, GCG, ERCC6L, CREG1, EXO1, IGSF21, COBL, TPD52L1, RACGAP1, SLC25A48, ATP8A2, FABP3, FOXM1, PTBP3, AQP5, SH3D19, TRIM2, VGLL2, DGAT2, CPEB2, BIRC5, ALK, PLB1, SLC60A1, GLCCI1, SRGN, PCGF5, HPX, LMO7, GATA5, NTM, CFAP45, EPYC, PPP1R14D, TM4SF1, TMEM154, CLEC3B, TIPE3, GAMT, SDR16C5, MYO7B, HCK, BUB1, MAB21L4, DBN1, CTHRC1, TAFA2, SERPINB5, PPM1L, CAPN2, CD3D, RGS5, SLC12A1, SLC5A3, DUSP15, GALNTL6, FMOD, SUCNR1, SLC6A13, SLC46A2, SGCD, SLC15A1, NASP, OLFML1, GPM6B, RHBDL3, KCNJ3, ITGB4, MFAP3L, SERPINB10, TTLL9, SSTR2, EDIL3, HSD17B2, KRT15, GNAO1, HRH3, GALNT15, ADAMTS1, B4GALNT4, KLF5, METTL24, POU2AF3, BBOX1, PKP1, NAALAD2, VDR, POF1B, SLC4A8, LIG1, PACSIN1, CDH13, CA9, CD9, GRAP2, ITGA4, TRPV3, GATM, SNTA1, LPAR5, COL24A1, CNKSR2, DUSP14, PDXK, CD99L2, TACSTD2, COL2A1, PTPN13, IGSF10, DPYS, SLC22A3, SRD5A1, RBPJL, ADAMTS19, HBE1, SYNPO2L, EHHADH, RASAL1, NIBAN2, SLC25A29, RYR2, ADGRB3, KRT4, C1orf116, COL10A1, DNM1, ANGPTL3, COL11A1, POU2F3, IL20RB, GALC, HOXA1, ANXA1, MGAT5B, IL2RA, MYOM1, CPLX2, TMEM45A, EVX1, TP63, SV2B, MMP10, FCGBP, HSD3B2, ELMOD1, GABRQ, TOM1L1, CPO, CHRNA7, COL25A1, RIPPLY2, STRA6, C10orf67, CD109, SH3GL2, PTX3, STEAP4, ADAMTS8, MAPKAPK3, SLC27A5, FGFRL1, PSTPIP2, ATP13A4, MMP17, PKP3, POPDC3, ADCY7, EPHA3, SGIP1, CTH, KBTBD12, KANK1, PPP1R14C, PACSIN3, NECAB1, ABCA12, CDC20, NETO2, LECT2, HPCAL4, CDH17, GABBR2, TFAP2B, TRPM6, FLT3, OGN, C1QTNF2, CHMP4C, SACK1B, C3orf52, FBN3, FGL2, SRMS, KCNAB1, ZMAT4, XDH, CD36, RBP4, ARRDC4, SERINC2, SFN, CACNA1G, DCDC2, EGR1, LHFPL5, CDCP2, CHIA, BMP3, LDB3, PROX2, CA8, CKAP2, NPAS2, PODN, GPC6, KIAA0408, LAMB4, NTRK3, TMOD1, TMEM229B, PTGS1, CHL1, TNIP3, FHAD1, GAS2, SARM1, SLC35A3, EYS, SPINK6, TGM3, CTNNA2, GABRA5, LAMC3, PSCA, ADRA1B, LVRN, SLC26A3, MMP27, DOK7, BRINP1, KPNA2, SLC16A7, SLC39A12, BUB1B, PLK1, ACER1, COL4A4, MASP2, CAVIN1, TAT, PLBD1, FAM171B, BEND4, KRT14, ATP8B3, DIO2, CBY2, VAV3, CD3E, NUF2, DNMT3B, GNAZ, BCO2, C1QTNF7, PLSCR5, SERPINF2, STC1, KCNJ16, HTR4, JAKMIP2, ANKRD2, FEZ1, CLIC5, TECTB, CCBE1, CDYL2, KLHL33, GPR37, TUBAL3, MACROH2A2, INSRR, NRAP, FOS, MSX1, GPX2, PERP, KRT9, AGT, CPA2, ABI3BP, SLC26A1, CFAP54, HMGB2, PCSK1, PTPRT, WSCD2, FOXO6, MTMR7, TTC39B, ANGPT2, KCNA4, FGA, SLCO2A1, PER2, MAL2, FBXL22, MAP1LC3C, PRKAA2, HAND1, DSP, GYS2, KRT5, ADAMTS20, FREM1, LAMA2, HOXC11, LAPTM4B, ACOT11, FZD10, PLCD1, ZFPM2, AKAP12, ZP1, NTN4, SLC25A47, B3GALT5, CA4, NACAD, TSPO, HAGH, NSUN7, MAP7D2, SCN3A, FANCL, DLG2, TSPAN8, CDK18, ARPP21, TMC5, KIF20B, GPNMB, CD28, LGALS4, SALL3, COL8A1, LAMP3, TMEM132C, TLL1, ADIPOQ, WSCD1, LYG2, ASRGL1, TRPM5, EGLN3, PCP4, SERPINB2, SLC26A4, APOB, ENDOD1, ADGRV1, ADAMTSL5, ADCY8, C6orf132, GPR141, TNFRSF11B, AJAP1, PHOSPHO1, CCKBR, FAM3B, PLCH2, FIBIN, TCF21, NALCN, DAW1, CWH43, LAMA3, SMYD1, NLGN4X, ISLR2, INPP5J, BRINP3, PTPRO, SYT4, TPBGL, GABRD, CENPE, NTS, PROX1, LNX1, RAB44, IQSEC3, PDE8A, NIPAL4, CUX2, CACNA1D, IL1R2, COL9A1, EMILIN3, LGALS1, CDCA3, DTNA, CDCP1, TFAP2C, COL7A1, CNTNAP1, MOGAT1, SLC14A1, PTK2B, KLF9, DISP1, IGSF5, CCNB3, EFCAB14, ARHGAP36, PARVB, COL17A1, BCHE, GFPT2, ZNF185, HSPB2, RFLNA, MST1R, APC2, SLC5A11, TMEM200B, PRSS57, SLC16A3, PENK, SDR42E2, FGF22, NEFH, SCG5, TMEM116, GPR158, RBP7, NCAM1, MAP1B, KRT80, UBE2C, KDM1B, SLC6A14, SNRPF, LRRC55, NEIL3, LRATD1, FLVCR2, SBSPON, NSG1, SKA3, ISL1, SLC45A3, TTC6, HHIPL1, TOR4A, SACK1F, TMEM108, TGM4, ST6GALNAC5, SLC12A3, BST1, SLC44A3, EMX2, PKIB, PCDHA11, ZPLD1, EXPH5, DNAH10, MSC, KRT6A, VRTN, NDRG4, GPR160, CAST, NECAB2, FSTL5, RAD9B, MYCN, SNRPG, KLHL1, SHANK2, CTXN3, TNFRSF18, TENM1, CTNND2, BICDL1, ABLIM3, ST8SIA6, PRKAR2B, KIFC1, NHP2, SCN2A, VWA1, PSD, TMOD2, PPL, RFESD, ZP4, ZNF572, LRRC7, KIF4A, NEFM, TMPRSS9, HES5, NIPAL1, LTBP1, CKS1B, CPED1, ELOVL4, B3GNT6, PAPLN, WNT11, STMN2, FAM13C, DMGDH, KIF20A, ICOS, OLFML2B, CORIN, ANKRD1, KCTD14, HOPX, IL2RB, CCDC3, GSTA3, HPGD, ADAMTS10, STX3, FGFBP1, EMP1, ST6GAL1, CD151, MGLL, PAQR5, ENTPD3, PADI1, ZBTB16, P4HA3, TNFRSF25, SCN4A, CLIC3, CA2, FKBP1B, BTC, TINAGL1, HOXC10, LMCD1, ROGDI, CAV2, HMX1, TMEM51, CYP24A1, PLD5, ALPK3, PHGDH, PLXDC1, STOM, PLIN3, JAM2, CCSER1, FSTL4, LAMB3, HSPB8, PCDH17, SYNDIG1, PLCH1, CCN1, RCAN1, IFITM3, SLC38A4, SULT1C4, PMM1, TSPAN2, VWCE, NXPH2, MXD3, LGALS3, MAT1A, RAB40B, CRISPLD2, HDC, FRK, ENDOU, CLGN, NEU2, MPZL2, GDPD2, ACTA1, GPR87, SLC16A6, SACK1A
